Gene lists read by software from the paper's tables and supplementary files (Rummagene). Names were converted to human gene symbols, whatever the organism studied; row order is not kept.

Genes (22): ADCY5, CCND1, CDH1, CPT1A, CSH1, FGF2, FZD7, GAPDH, HADH, HLA-G, IL6, ITGA6, MAP2K3, PLIN2, RAP1B, SDC1, SLC2A1, SLC2A4, TEAD2, TP63, VEGFA, YAP1
Column: CPR-56-e13469-s001.docx-0-Primer_name
Caption: extension at 72°C for 30 s. The primer pairs used are listed in Table **S1**  Figure S1. Global view of the hTSCs derived placental barrier‐on‐a‐chip model. (A) Fluorescence image of the trophoblastic epithelium stained with CDH1 antibody (green), CGB antibody (red) and DAPI (blue). Scale bars are 200 μm. (B) Fluorescence image of the whole placental barrier stained with CK7 antibody (green) and DAPI (blue). HUVECs were labelled with RFP (red). Scale bars are 200 μm. Figure S2. Z‐axis scanning of the trophoblastic epithelium on day 0 and day 4. (A) Representative three sides image of the trophoblastic epithelium on day 0 stained with phalloidin (F‐actin, green) and DAPI (blue). Scale bars are 20 μm. (B) Representative three sides image of the trophoblastic epithelium on day 4 stained with phalloidin (F‐actin, green) and DAPI (blue). Scale bars are 20 μm. Figure S3. Relative mRNA expression of TP63, ITGA6, CGB, SDC1 and HLA‐G in trophoblast cells cultured under low (10 μL/h) or high (100 μL/h) flow shear stress. mRNA expression normalized to GAPDH RNA level was analysed by real‐time PCR. The data are presented as the mean ± SEM from three independent experiments. Data significance was assessed by unpaired two‐tailed Student's t‐test; *p < 0.05, **p < 0.002. Figure S4. Viability analysis of hTSCs and HUVECs exposed to MEHP at different concentration. (A) Viability of hTSCs treated with 0 (vehicle, DMSO), 0.1, 1, 10, 50 and 100 μM MEHP for 48 h. The data are presented as the mean ± SD. (B) Viability of HUVECs treated with 0, 0.1, 1, 10, 50 and 100 μM MEHP for 48 h. The data are presented as the mean ± SD. Figure S5. RNA expression of ST markers in trophoblast cells exposed to MEHP at different concentration. (A) Relative mRNA expression of CGB in trophoblast cells treated with 0 (vehicle, DMSO), 0.1, 1, 10 and 100 μM MEHP for 48 h. The data are presented as the mean ± SEM. (B) Relative mRNA expression of SDC1 in trophoblast cells treated with 0, 0.1, 1, 10 and 100 μM MEHP for 48 h. The data are presented as the mean ± SEM. Table S1. Primers pairs used to detect the mRNA expression  Click here for additional data file

Paper: PMC10212715
